Gene lists read by software from the paper's tables and supplementary files (Rummagene). Names were converted to human gene symbols, whatever the organism studied; row order is not kept.

Genes (16): ABCA1, ABCG1, ACAT1, CCL22, CCN4, CCR7, COL1A1, COL1A2, ENPP2, GAPDH, HMGCR, LOX, MMP2, MMP9, MRC1, SREBF2
Column: 12935_2024_3512_MOESM1_ESM.docx-0-Gene

Paper: PMC11438108
